Paper: PMC8381756
Gene lists read by software from the paper's tables and supplementary files (Rummagene). Names were converted to human gene symbols, whatever the organism studied; row order is not kept.

Column: medscimonit-27-e930052.nxml--Symbol
Caption: Sets of gene and splice event for each type of AS associated with OSFRMD4ASZRD1BPNT1STMN1UBR4APOA2MRPL55SYF2GUK1MTX1PHYHHAX1TPM3PRDX1WLSGNG5CLSPNENSAPOMGNT1ZSCAN20TM2D1CREMCSMD2FAM102B
Genes (24): APOA2, BPNT1, CLSPN, CREM, CSMD2, EEIG2, ENSA, FRMD4A, GNG5, GUK1, HAX1, MRPL55, MTX1, PHYH, POMGNT1, PRDX1, STMN1, SYF2, SZRD1, TM2D1, TPM3, UBR4, WLS, ZSCAN20
